Gene lists read by software from the paper's tables and supplementary files (Rummagene). Names were converted to human gene symbols, whatever the organism studied; row order is not kept.

Genes (10): ABL1, AKT1, ALK, APC, ATM, BRAF, CDH1, CDKN2A, CSF1R, CTNNB1
Column: cm-97-298.nxml-Table_II-GENE

Genes (10): EGFR, ERBB2, ERBB4, EZH2, FBXW7, FGFR1, FGFR2, FGFR3, FLT3, GNA11
Column: cm-97-298.nxml-Table_II-GENE_1

Genes (10): GNAQ, GNAS, HNF1A, HRAS, IDH1, IDH2, JAK2, JAK3, KDR, KIT
Column: cm-97-298.nxml-Table_II-GENE_2

Genes (10): KRAS, MET, MLH1, MPL, NOTCH1, NPM1, NRAS, PDGFRA, PIK3CA, PTEN
Column: cm-97-298.nxml-Table_II-GENE_3

Genes (10): PTPN11, RB1, RET, SMAD4, SMARCB1, SMO, SRC, STK11, TP53, VHL
Column: cm-97-298.nxml-Table_II-GENE_4

Genes (12): ATM, BRAF, CSF1R, FLT3, JAK3, KDR, KIT, PIK3CA, SMAD4, SMARCB1, STK11, TP53
Column: cm-97-298.nxml-Table_III-Locus

Paper: PMC11370849
